Paper: PMC3051174
Source: Rummagene, which extracts columns of genes from supplementary tables. Genes are given as human symbols even where the study used another organism, and not in the table's order.

Column: JBB2011-523481.nxml--HDAC_isoforms
Caption: removal of acetyl group of lysines. In humans, HDACs are divided into four classes (**Table 1**)  Classification of HDACs and selected HDACIsHDAC1HDAC2HDAC3HDAC8HDAC4HDAC5HDAC7HDAC9HDAC6HDAC10SIRT1SIRT2SIRT3SIRT4SIRT5SIRT6SIRT7HDAC11
Genes (18): SIRT1, SIRT2, HDAC1, SIRT7, HDAC6, SIRT4, HDAC9, SIRT6, HDAC3, HDAC7, HDAC11, HDAC4, HDAC8, SIRT5, HDAC10, HDAC5, SIRT3, HDAC2
